Paper: PMC6549578
Source: Rummagene, which extracts columns of genes from supplementary tables. Genes are given as human symbols even where the study used another organism, and not in the table's order.

Column: supp_mcs.a003657_Supplemental_Table_S1.xlsx-primary_tumor_snvs-GENE
Caption: Supplemental Material
Genes (14): SPMIP6 LHX4 ZSWIM3 LRP4 FGF1 CHCT1 TP53 SRSF4 RELB ASAP1 SHROOM3 MADCAM1 FAM120A FOCAD

Column: supp_mcs.a003657_Supplemental_Table_S1.xlsx-metastasis_snvs-GENE
Caption: Supplemental Material
Genes (60): HCFC1 KDM1B SHROOM3 OTOG PCNX4 BST2 ZBTB6 WDFY4 ATP8B4 LTK DCUN1D1 DCPS GAA SPMIP6 MCTP1 GDE1 SH3PXD2B NEO1 RGS3 LAMA2 RIMS2 RUNDC3A BBX ACLY FOCAD NXPE2 KMT2C PGAP3 GPR50 CCDC88C UNC13A GABBR1 ERN2 FAM120A ASAP1 MYH7 ST14 REEP5 UNC5CL RGL2 PPFIA3 CCNJL MUC16 OR52W1 ZIC4 SCAF11 PLAC1 FGF1 OPRM1 CHCT1 HCN2 CUZD1 RNF111 DENND5B MAPK4 STX3 MMP19 LRP4 TRIM29 ASCL1
